Paper: PMC10689204
Source: Rummagene, which extracts columns of genes from supplementary tables. Genes are given as human symbols even where the study used another organism, and not in the table's order.

Column: JCB_202307150_TableS1.docx-0-Protein_Symbol
Caption: lead to MCC differentiation and summarize associated regulators that govern the MCC-specific gene expression (**Table S1**)  is a list of transcriptional regulators of multiciliogenesis  Click here for additional data file
Genes (7): ARID1A BRD9 DNAAF11 FOXJ1 GMNC MCIDAS TP73
